Paper: PMC7167285
Gene lists read by software from the paper's tables and supplementary files (Rummagene). Names were converted to human gene symbols, whatever the organism studied; row order is not kept.

Column: v1.xml-Table_1-New_nomenclature
Genes (31): ADGRA1, ADGRA2, ADGRA3, ADGRB1, ADGRB2, ADGRB3, ADGRD1, ADGRD2, ADGRE1, ADGRE2, ADGRE3, ADGRE5, ADGRF1, ADGRF3, ADGRF4, ADGRF5, ADGRG1, ADGRG2, ADGRG3, ADGRG4, ADGRG5, ADGRG6, ADGRG7, ADGRL1, ADGRL2, ADGRL3, ADGRL4, ADGRV1, CELSR1, CELSR2, CELSR3

Column: v1.xml-Table_1-Previous_identifier_s
Genes (23): ADGRA1, ADGRA3, ADGRB1, ADGRB2, ADGRB3, ADGRD1, ADGRD2, ADGRE1, ADGRE2, ADGRE3, ADGRF1, ADGRF3, ADGRF4, ADGRG1, ADGRG3, ADGRG4, ADGRG5, ADGRG6, ADGRG7, ADGRL4, CELSR1, CELSR2, CELSR3
